Source: Rummagene, which extracts columns of genes from supplementary tables. Genes are given as human symbols even where the study used another organism, and not in the table's order.

Genes (7): ALK, MET, NTRK1, NTRK2, NTRK3, RET, ROS1
Column: main.nxml--Gene
Caption: detected by this assay, including 11 by FS detection and one by EI analysis (**Table 1**)  Accuracy Summary of Fusion Detection of Each GeneALKROS1RETMET exon 14 skipping20 samples negative for fusion or MET exon 14 skippingNTRK1NTRK2NTRK3NTRK2/3

Paper: PMC9758522
